Paper: PMC5034288
Source: Rummagene, which extracts columns of genes from supplementary tables. Genes are given as human symbols even where the study used another organism, and not in the table's order.

Column: srep33935-s2.xls-Table_S2-Unnamed_19
Caption: Supplementary Information
Genes (268): SUB1, TGFBR1, DCD, PSMB5, CCT8, RPL28, GOSR1, MCM5, SLC35B2, ATP6V1D, MCM3, PWP2, HNRNPC, VTN, SLC38A5, FTH1, TM9SF4, CAD, ZC3HAV1, SCAMP1, RCC2, GNAI3, DDX21, MCM2, PHGDH, CCT4, SCARB1, ATP6V1B2, PIK3R4, PI4K2B, XRCC5, PRKDC, ITM2A, RPLP0, LAPTM5, PKM, RPL6, NUCLEOLIN, NOP56, NOL9, KIDINS220, FRRS1, LARS1, ATP1B3, STX12, NDFIP1, ANXA1, ATP6V0A1, EEF1G, SYNGR1, SLC38A2, STOM, GLG1, XPR1, ABCF1, GTPBP4, FBL, LUC7L2, FASN, VAMP8, RPL10, NARS1, IMPDH2, RARS1, DARS1, NOP2, LNPEP, SYNGR2, TMED1, FSCN1, PDCD6IP, SUPT16H, BSG, HBZ, APOB, WBP2, H2AC6, PRDX1, DHX15, PSMC6, H2BC5, CLCN6, ATG9A, TMEM63B, SLC29A1, TMEM165, NCSTN, CANX, SLC7A5, SLC7A1, WDR18, MCM7, HNRNPR, ATIC, NPM1, PI4K2A, DHX9, SLC2A3, ATP6AP1, NPC1, CCT5, PRKCB, PRPF8, ANXA11, TM9SF2, AHCY, ANP32E, FLOT1, RTN4, PTGFRN, SLC16A1, SGMS1, ANXA3, CCT7, DDX17, NSUN2, ASNS, RPL13A, CSNK2A2, ATP6V1G1, TNFRSF10B, FAM20B, SORT1, ITM2C, SLC30A1, LYN, XRCC6, LMAN2, MFSD1, IGF2R, APOE, HNRNPM, SNRNP200, RPL4, CPNE3, STUB1, HEATR1, SLC19A1, LSS, MCM4, TARS1, EIF4A3, CDC50A, TRA2A, SHMT2, STEAP3, OAT, GAPDH, ATP6V0C, LTF, TMED5, TMEM87A, LMAN1, SNAP23, RAB5C, CPNE1, GP1BB, TMED10, TBL3, ABCA3, ANXA2, CPD, FARSB, CCT3, ANXA7, LCN1, SLC20A1, LAS1L, RAB27A, CHMP2A, YIPF4, SLC3A2, CCT2, SLC39A1, GART, H2BC3, SDC2, ATP6V1H, RALA, SLC5A6, BET1, ATP6V0A2, TCP1, MTHFD1, TSG101, LAMP1, GALNT2, HNRNPU, SLC2A1, CD63, TXN, C4A, ANTXR2, ANXA4, MATR3, MYBBP1A, IARS1, PKLR, DDX5, ESYT1, ABCE1, SERINC1, HRNR, FLG2, AGTRAP, CCT6A, SDCBP, CDK11A, TRIM25, TMEM63A, TMED4, ANXA6, VARS1, FBLN1, LEPR, SET, COPA, PPP2R2A, FARSA, SQSTM1, SRI, ATP1A1, EPRS1, PIP, JAK1, SLC1A5, EIF3A, NAP1L1, PARP1, CD81, PLD3, SLC38A1, WDR36, RPL13, HNRNPL, ABCB6, NOP58, PELP1, DLK1, RPL3, ANP32B, PDCD6, SCAMP3, CLIC1, IST1, APLP2, MYADM, VAMP3, DDX39A, C5, ATP6V1A, ITM2B, CD9, LDLR, TTLL12, FLOT2, RUVBL1, DDX10, PA2G4, GORASP2, TFRC, NAPG, TMEM59, PROCR, STX7, RUVBL2, TEX10, F11R
